Paper: PMC5722916 (part 1 of 2)
Gene lists read by software from the paper's tables and supplementary files (Rummagene). Names were converted to human gene symbols, whatever the organism studied; row order is not kept.

Column: 41598_2017_17614_MOESM2_ESM.xlsx-Sheet1-M5
Caption: Fig. S5. Genes for each of these six modules are provided in Supplementary Data **S1**  Supplementary Data S1
Genes (163): ACVR2B, AIF1L, ANKEF1, ANKRD6, APOA2, ARHGAP28, ATF7IP2, ATP11A, B4GALNT3, BAIAP2L1, CACFD1, CALB2, CBFA2T3, CCDC126, CDC14B, CGB5, CGB8, CGN, CLDN6, CLMP, CMBL, CMTM3, CNTNAP2, COL23A1, COL26A1, COL9A3, CORO2A, COXFA4, CRIP1, CRISPLD2, CYB5R2, DMKN, DNALI1, DOCK4, EFNA5, ELAPOR2, ELMO1, ELOVL6, EMILIN2, EPB41L4B, EPCAM, EPHB3, ERMP1, FABP7, FADS2, FAM169A, FAM221A, FAM241B, FAT2, FGF18, FIGNL2, FLVCR1, GOLM1, GPC4, GPR32, GRK3, GSTM2, GYG2, HADH, HOXA1, HUNK, ID2, IMPA2, INAFM2, IRX4, JDP2, KLF15, KLK7, KLK8, KRTCAP3, LAMA1, LCP1, LDHD, LHFPL6, LIN28A, LPCAT2, LRG1, LRRC3, LYN, MAGI1, MAMDC2, MAP2K6, MCC, MED12L, MGMT, MRGPRX1, MXRA8, MYL3, MYLK3, NMRK2, NPPB, NXPH3, OLFML1, PANK1, PANX2, PAXX, PCDHA12, PCDHB13, PCDHB14, PCDHB16, PCDHB2, PCDHGA10, PCSK5, PDE4D, PGC, PLA2G2F, PLAC9, PLS3, PMEL, PPP1R14A, PTCHD4, PTGDS, RAB17, RASGRF1, RASGRF2, RBBP8NL, RCOR2, RGS16, ROR2, RPS27L, SALL4, SDK2, SELENBP1, SELENOW, SEMA5A, SH3BP5, SHD, SKIDA1, SLC22A31, SLC2A10, SLC2A14, SLC2A3, SLC7A7, SLN, SMPDL3B, SP6, SPMIP5, SRC, ST6GAL1, TANC2, TCEAL7, TCERG1L, TCF7L2, TJP3, TLN2, TMEM120A, TMEM9, TMEM92, TMIGD2, TNFRSF10C, TPM1, TRIM71, TRPV3, TSPAN6, TYRO3, UBE2QL1, VGF, ZFP42, ZNF215, ZNF334, ZNF415, ZNF423, ZNF714

Column: 41598_2017_17614_MOESM2_ESM.xlsx-Sheet1-M6
Caption: Fig. S5. Genes for each of these six modules are provided in Supplementary Data **S1**  Supplementary Data S1
Genes (169): ABCG2, ABHD17C, ABTB2, ACACB, ACAN, ACKR3, ACVR2B, ADAM19, ALPK3, AMT, APOA2, APOL4, ARL6IP5, ARMCX2, ATOSA, ATP2B4, BRAF, C1QTNF6, C1orf21, CA12, CALB2, CAMK2N1, CBFA2T3, CCR7, CD9, CEP85, CEP85L, CGA, CGB1, CGB2, CGB5, CGB7, CGB8, CGN, CHSY1, CKMT1A, CKMT1B, CKMT2, CLEC2A, CLMB, COL26A1, COLQ, CRISPLD1, CRYAB, CRYBA1, CSGALNACT1, CYP11A1, CYP2C18, DHRS2, DNALI1, EMILIN2, ERBB2, ERMP1, ETV4, FAAH, FAAH2, FAM135A, FAM43A, FDX1, FES, FGFR3, FHDC1, FZD10, GALNT2, GCNT1, GDPD1, GPR78, GPT2, GRK5, HEY1, HMGCS2, HOPX, HSD11B2, HSPB7, IL20RB, IMPA2, INHA, ITGA1, KATNBL1, KCNA7, KCTD12, KHK, KLK6, LBP, LCN9, LGALS16, LHB, LMO2, LRRC15, LY6D, MAGI1, MAMDC2, MAML3, MAN1A2, MICALL2, MMD, MMP12, MMP15, MMP2, MOSPD1, MRGPRX1, MST1, MT1E, MT1X, MTMR4, MUCL1, MYL3, MYL7, NEURL1, NMNAT2, NOS2, NR4A1, NR4A3, NTF4, NUCB2, OAF, OTUB2, PDIA3, PGF, PHOSPHO1, PHYHD1, PHYHIP, PLA2G2F, PLTP, PMEL, PNMA8A, PRR9, RAB3D, RELL1, RYBP, SACK1F, SBF2, SDK2, SELENBP1, SEMA5A, SIPA1L2, SLC37A1, SLC49A3, SLC7A2, SMIM14, SMPDL3B, SOCS2, SORL1, SPATA18, SPDYC, SPIRE2, SPNS2, SPRY4, ST3GAL1, STARD5, TBX20, THEM5, TMEM154, TMIGD2, TNFRSF1B, TREM1, TREML2, TRIM17, TRPV2, TSPAN12, TTC39A, TYRO3, UBE2QL1, VTN, WIPF1, WNK2, ZC2HC1C, ZNF117, ZNF704

Column: 41598_2017_17614_MOESM2_ESM.xlsx-Sheet1-M13
Caption: Fig. S5. Genes for each of these six modules are provided in Supplementary Data **S1**  Supplementary Data S1
Genes (874): AADACL4, AADAT, ABCA7, ABHD14A, ABLIM3, ACAP3, ACCS, ACTA2, ADAM33, ADAMTS10, ADAMTS12, ADAMTS13, ADAMTS2, ADAMTS7, ADAMTSL5, ADARB1, ADCK5, ADD3, ADGRB2, ADGRL1, ADGRL2, ADORA2B, AEBP1, AFF3, AGBL2, AHDC1, ALCAM, ALKBH3, ALPK2, AMH, AMN1, ANKRD18A, ANKRD50, ANKS6, ANTXR1, AP1S2, APBB1, ARAP3, ARHGAP33, ARHGAP35, ARHGAP44, ARHGEF10, ARHGEF17, ARHGEF19, ARHGEF25, ARHGEF26, ARHGEF40, ARHGEF9, ARL10, ARL13B, ARMCX1, ARMCX4, ARNT2, ARRDC4, ARSI, ARSJ, ARVCF, ASAP2, ASIC3, ASPHD1, ATG16L2, ATL3, ATM, ATP11B, ATP2A3, ATP2B1, ATP8B2, ATP9A, AUTS2, AXL, B3GLCT, B3GNT9, B4GALNT4, B4GALT6, BACE1, BBS10, BCKDHB, BCL11A, BDH1, BDH2, BDKRB1, BEND6, BICD1, BID, BIVM, BMPR1A, BNC1, BNC2, BNIPL, BOK, BRSK1, BTN2A2, C12orf75, C1RL, C8orf82, C8orf88, CA11, CACNA2D1, CACNB1, CACNB3, CADM4, CAPN5, CAPRIN2, CASK, CAVIN3, CBARP, CBR4, CCBE1, CCDC102A, CCDC106, CCDC136, CCDC14, CCDC159, CCDC191, CCDC28B, CCDC74A, CCDC74B, CCDC78, CCDC8, CCDC88A, CCDC92, CCN2, CD177, CD248, CD58, CD82, CDC42EP2, CDH10, CDH13, CDH2, CDH24, CDIP1, CECR2, CEMIP, CEP164, CEP290, CERK, CERS4, CERS6, CHIC1, CHST3, CIBAR1, CILP2, CKAP4, CLDN11, CLDN15, CLDN9, CLHC1, CLIP3, CLTCL1, CMTM7, CNFN, CNKSR3, CNN1, CNTLN, CNTNAP1, COL12A1, COL16A1, COL18A1, COL1A1, COL3A1, COL4A5, COL4A6, COL5A1, COL5A2, COL6A1, COL6A2, COL8A1, COPZ2, CPE, CPLANE1, CPNE2, CPXM1, CRABP2, CREB3L1, CRLS1, CRMP1, CROCC, CRTAP, CSAD, CTF1, CTHRC1, CTPS2, CUL7, CXCL12, CXXC5, CYBRD1, CYP27C1, CYP2E1, CYTH2, DBN1, DCAKD, DCBLD2, DCLK2, DECR1, DECR2, DENND2A, DENND5B, DENND6B, DGKE, DHRS3, DHRS4, DIO3, DIPK1B, DIPK2A, DIRAS3, DIXDC1, DKK3, DLC1, DLG4, DLK2, DMPK, DNAAF9, DNAJB5, DNM1, DNMBP, DOCK6, DOK4, DPY19L2, DPYSL3, DRD4, DTX3, DYNC2H1, DYNLT2B, DYRK1B, DYRK4, DZIP1, DZIP1L, DZIP3, EBF4, ECI2, EDIL3, EFEMP2, EFHC1, EFNB2, EFNB3, EHD2, EHHADH, EIF5A2, ELOVL5, EMB, EMID1, ENDOV, ENKD1, ENOX1, ENPP1, ENTREP3, EOGT, EPB41L2, EPHA3, EPHA4, EPM2AIP1, EPOR, ERCC6, ERICH5, EVC, EXT1, FAM111B, FAM114A1, FAM167B, FAM171A1, FAM171A2, FAM228B, FAM229A, FARP1, FAXDC2, FBF1, FBLIM1, FBLN7, FBXL2, FBXL7, FBXO17, FBXO44, FGD1, FGFRL1, FIBCD1, FILIP1L, FKBP11, FKBP7, FLNA, FLNC, FLRT2, FNDC4, FTCD, FZD2, FZD6, FZD8, GALNT7, GARIN5A, GARNL3, GAS6, GDAP1, GFRA1, GLI4, GLIPR1, GNB3, GNG4, GNPDA2, GOLGA8A, GOLGA8B, GPC6, GPR137C, GPR153, GPR161, GPR162, GPR173, GPR176, GPRC5B, GPRC5C, GPSM1, GPX8, GSDMB, GSPT2, GSTM3, GUCY1B1, GYPC, HABP4, HACD1, HAGHL, HCFC1R1, HCN3, HCN4, HDAC10, HDAC7, HDGFL3, HEBP1, HECTD2, HEXD, HFE, HLTF, HMGA2, HMGN3, HMGN5, HOXB2, HOXB3, HOXB4, HSD17B12, HSD17B14, HSPB6, HSPG2, HTRA3, IDUA, IFFO1, IFI27L2, IFITM2, IFT140, IFT27, IFT46, IFT80, IFT81, IGDCC4, IGFBP7, IL11, IL11RA, IL17RC, IL27RA, INPP5J, INTU, IQCK, IQGAP3, IRAK2, IRX3, ITGA3, ITM2C, ITPKB, IVD, IZUMO4, JPH1, JPH2, KAZALD1, KCND1, KCNK6, KCNMA1, KCNQ5, KCTD15, KCTD7, KIF7, KIFC2, KIRREL1, KITLG, KLF12, KLHL17, KLHL4, LAMB2, LAPTM4B, LARP6, LAYN, LDOC1, LEF1, LENG8, LIMD2, LIN7B, LINGO1, LMF1, LMNTD2, LMOD1, LOC728392, LOX, LOXL1, LOXL2, LPAR1, LPAR2, LPCAT4, LPGAT1, LPIN3, LPP, LRATD2, LRFN3, LRFN4, LRFN5, LRP6, LTB4R, LURAP1, LY6E, LYPD6, LYPD6B, LZTFL1, LZTR1, MACF1, MACROH2A2, MAGI2, MANEA, MAP1A, MAP1B, MAP2K5, MAP3K12, MAP3K15, MAP3K6, MAP9, MAPK8IP1, MAPRE2, MASP2, MATCAP2, MATN2, MATN3, MBOAT2, MBOAT7, MBP, MDK, ME1, MEGF8, MEIS1, MEIS2, MEIS3, MELTF, MEX3A, MFGE8, MGST1, MIB2, MICAL1, MIPOL1, MLLT11, MLPH, MMP16, MNMIP1, MORN4, MOXD1, MRC2, MSANTD4, MSI1, MSLN, MSRB3, MTDH, MTERF2, MXD3, MXD4, MXRA7, MYADM, MYEF2, MYH14, MYL9, MYLK, MYO15B, MYRF, MZF1, MZT2A, NAT14, NBEAL2, NCS1, NDNF, NDRG2, NEO1, NFATC4, NHSL2, NICN1, NICOL1, NINL, NIPSNAP1, NKTR, NLGN2, NLRX1, NMB, NME3, NME4, NMT2, NNT, NOL4L, NOXA1, NPC2, NPDC1, NPR2, NR2C1, NR2F1, NRBP2, NRSN2, NRTN, NT5C, NT5C3B, NUDT11, NUDT12, NUDT17, NUDT19, NUMBL, NXN, NYNRIN, OBSCN, OGDHL, OLFML2A, OLFML3, ORAI2, ORAI3, OSBPL5, OSBPL7, OSR1, OXCT1, OXTR, P3H2, P3H3, P3H4, P4HTM, PAAF1, PALM, PAN2, PAQR6, PAQR8, PARP6, PBX3, PCBP4, PCDH17, PCDH18, PCDH7, PCDH9, PCDHAC2, PCDHGC3, PCED1A, PCNX4, PCOLCE, PCSK1N, PCSK4, PDE3A, PDGFC, PDGFRB, PDK2, PDLIM7, PDPN, PEAR1, PEX6, PFN2, PGAM2, PGGHG, PHF19, PHLDA1, PHLDB1, PIERCE1, PIGQ, PINLYP, PIP4P2, PJVK, PKD2, PKDCC, PLA2G4A, PLAGL1, PLCB4, PLCD1, PLCG1, PLEKHG2, PLEKHG5, PLOD1, PLPP1, PLPPR2, PLXDC1, PM20D2, PMP22, PODXL, PPDPF, PPM1L, PPM1M, PPP1R16A, PPP1R26, PRAF2, PRDM5, PRKAA2, PRKD1, PROB1, PROCA1, PROS1, PROSER3, PRR16, PRR5L, PRRT2, PRRT3, PRSS23, PRTFDC1, PRXL2A, PTGFRN, PTGIS, PTK7, PTP4A3, PTPN13, PTPRD, PTPRS, PXDN, PXYLP1, PYGO1, QRICH2, RAB13, RAB32, RAB34, RAI1, RARB, RARG, RASA3, RAVER2, RBL2, RBM24, RBMS3, RBP5, RBPMS2, RECK, RFX5, RGL3, RGL4, RHBDL1, RHOBTB2, RHPN1, RIMS2, RIPOR1, RNF207, RNF208, ROBO1, RPS6KA6, RRAGB, RRAS, RTL5, RTL8B, S100A16, S100A3, SACS, SALL2, SAMD10, SAMD14, SAMD4A, SANBR, SAT2, SCARF2, SCMH1, SCN8A, SCRN1, SCUBE3, SEC31B, SELENOM, SEMA3A, SEMA3D, SEMA6C, SENP7, SEZ6L2, SFI1, SGCB, SGSM2, SH3BGRL, SH3RF2, SHC2, SHISA4, SHROOM1, SIGMAR1, SIRT5, SLC12A2, SLC16A9, SLC22A17, SLC25A12, SLC25A20, SLC25A27, SLC25A29, SLC25A46, SLC2A4RG, SLC30A3, SLC35F2, SLC35G2, SLC4A11, SLC4A4, SLC8A1, SLC9A3, SLC9A5, SLC9B2, SLC9D1, SLFN12, SLFN13, SLIT2, SLIT3, SLITRK4, SMAD6, SMARCD3, SMKR1, SMO, SNAI2, SORBS3, SOWAHA, SOX12, SOX7, SOX9, SPAG16, SPARC, SPATA20, SPATC1L, SPATS2, SPEG, SPINDOC, SPIRE1, SPOCD1, SPTBN2, SRPX2, SRSF12, SSBP2, SSBP4, SSC5D, ST3GAL2, ST3GAL3, STK32B, STK36, STX2, STXBP6, SULF1, SV2A, SYCE1L, SYNGR1, SYT10, TANC1, TBC1D16, TBKBP1, TBX15, TBX18, TCEA2, TCEAL3, TCF4, TCF7L1, TEX2, TGFB1, TGFB1I1, TGFB3, TGFBI, TGIF2, THAP10, THBS2, THBS3, THY1, TIGD5, TIMP1, TK2, TLCD2, TLCD4, TLCD5, TLE4, TM7SF2, TMEM123, TMEM144, TMEM160, TMEM171, TMEM200B, TMEM231, TMEM240, TMEM25, TMEM35B, TMEM42, TMEM47, TMEM8B, TMEM98, TMLHE, TMX4, TNC, TNFRSF10D, TNFRSF19, TNS2, TOB1, TOM1L1, TOP6BL, TOR4A, TP53I13, TP53I3, TPM2, TPST1, TRAF5, TRAM1L1, TRIM2, TRIM45, TRIQK, TRO, TRPC1, TRPM4, TSHZ3, TSPAN3, TSPAN4, TSPAN5, TSPOAP1, TSPYL4, TTC12, TTC28, TTC32, TTLL1, TTYH2, TTYH3, TUBB2B, TWIST2, TXNDC15, TXNIP, UACA, UBTD1, UCHL1, ULK2, UNC119, USP28, VAMP1, WASF1, WASF3, WDR19, WDR35, WHRN, WNT5B, XXYLT1, XYLT2, YJEFN3, ZBTB47, ZC4H2, ZDHHC11, ZDHHC8, ZFP41, ZFTA, ZHX1, ZKSCAN7, ZMYM5, ZNF135, ZNF154, ZNF185, ZNF197, ZNF222, ZNF223, ZNF251, ZNF284, ZNF300, ZNF35, ZNF354C, ZNF358, ZNF404, ZNF503, ZNF512, ZNF519, ZNF532, ZNF579, ZNF580, ZNF618, ZNF629, ZNF641, ZNF671, ZNF711, ZNF747, ZNF780B, ZNF785, ZNF793, ZNF804A, ZNF827, ZNF846, ZNF853, ZP1, ZSCAN26, ZSWIM6

Column: 41598_2017_17614_MOESM2_ESM.xlsx-Sheet1-M14
Caption: Fig. S5. Genes for each of these six modules are provided in Supplementary Data **S1**  Supplementary Data S1
Genes (1010): AADACL4, AADAT, ABCA4, ABCA7, ABCB4, ABLIM3, ACER3, ACHE, ACOT4, ACOXL, ACP2, ACP3, ACSM3, ACSS3, ACTA2, ACTC1, ACVR2A, ADA2, ADAM10, ADAM28, ADAMTS13, ADAMTS18, ADAMTS2, ADAMTS20, ADAMTS3, ADAMTS5, ADAMTS9, ADGRB2, ADGRL2, ADGRL3, ADRA1B, ADRA1D, AEBP1, AFAP1L2, AHNAK, AIG1, AIM2, AKAP19, ALDH1A2, ALOX15, ALPK2, ALX1, AMER1, AMY2B, ANGPTL4, ANK3, ANKRD1, ANKRD10, ANKRD34B, ANKRD63, ANKS1A, ANO9, ANOS1, ANTXR2, ANXA3, APLP2, APOA1, APOB, APOE, ARAP2, AREG, ARGLU1, ARHGAP31, ARHGAP40, ARHGAP44, ARHGAP6, ARHGEF17, ARHGEF9, ARL10, ARMCX1, ARMCX2, ARMCX4, ARMH1, ARRDC4, ARSA, ARSD, ARSI, ART4, ASAH1, ATAD3C, ATF7IP2, ATOSA, ATP11B, ATP12A, ATP1B1, ATP2B1, ATP6AP2, ATP6V0A4, ATP8B4, AUTS2, B3GALNT1, B3GALT5, B3GNT9, B4GALT6, BAALC, BACE1, BAZ2B, BCKDHB, BCL6, BDKRB2, BEND6, BMF, BMP2, BMP4, BMPR1A, BNC2, BNIPL, BOC, BRINP1, BST1, C11orf96, C1GALT1, C1QTNF4, C3, C5orf46, C6orf141, C9orf72, CA12, CA14, CA3, CAB39L, CACFD1, CACNA2D1, CACNG4, CADM1, CALCB, CAMK1G, CAMK2A, CAMK2N1, CAMSAP3, CAPN12, CAPN3, CAPS, CASD1, CASK, CASR, CCDC146, CCDC159, CCDC183, CCDC3, CCDC39, CCKBR, CCN4, CCND2, CCNG2, CCNL2, CCSER1, CD177, CD47, CD74, CDC20B, CDC50A, CDC50B, CDH10, CDH11, CDH3, CDH8, CDK18, CDON, CEMIP, CEP43, CERCAM, CERS6, CES4A, CGNL1, CILP2, CIMAP3, CKMT2, CLCN5, CLDN10, CLDN15, CLDN9, CLEC2A, CLEC2D, CLHC1, CLMN, CLSTN2, CLTRN, CMTM7, CNTFR, CNTN4, CNTNAP4, COL11A1, COL12A1, COL16A1, COL18A1, COL1A1, COL1A2, COL23A1, COL25A1, COL3A1, COL4A5, COL4A6, COL5A1, COL6A3, COL6A6, CPAMD8, CPE, CPXM1, CRABP1, CRABP2, CRACD, CRB2, CRH, CRLS1, CROT, CSAD, CST3, CST6, CTHRC1, CTNND2, CTTNBP2, CUL9, CXADR, CXCL12, CYP1A1, CYP27C1, CYP2C19, CYP2C8, CYP2C9, CYP2E1, CYP2R1, CYP2S1, CYP3A5, CYP3A7, CYP46A1, CYSLTR2, CYTH2, CYYR1, DACT1, DCN, DEFB1, DENND6B, DHRS3, DHRS9, DIO3, DKK3, DLG2, DMXL2, DNAAF9, DOC2B, DOCK3, DOCK4, DPPA4, DPY19L1, DPY19L2, DRAM2, DRC11, DRD4, DTX3, DUOXA1, EDA2R, EDNRA, EDNRB, EFNA5, EFNB2, EGF, ELMOD1, ELMOD2, EMID1, EMILIN2, EMP2, ENPEP, ENPP1, ENPP5, ENTPD4, EPB41L4A, EPHA1, EPHA3, EPHA4, EPHB6, EPHX3, EPM2AIP1, EPN3, ERCC6, ERMAP, ERMP1, ERP27, EVC2, EYA1, F11R, FAM110B, FAM110C, FAM174B, FAM20A, FAM228B, FAM3C, FANK1, FAS, FBLN1, FBLN7, FBN3, FBXO2, FBXO44, FCGRT, FES, FEZ1, FHOD3, FIBCD1, FIGN, FKBP1B, FKBP7, FLRT3, FNDC4, FOXO1, FRAS1, FREM2, FST, FSTL4, FTCD, FUT4, FXYD6, FZD6, FZD8, GABRG3, GABRP, GABRR2, GALNT11, GALNT12, GALNT5, GALNT7, GARIN5A, GARNL3, GAS1, GAS7, GASK1B, GDF6, GFRA1, GGT5, GJD2, GLB1, GLT8D2, GOLGA8B, GPC5, GPR155, GPR162, GPR37, GPRASP1, GPRC5B, GPX7, GPX8, GRB14, GSDMB, GSPT2, GSTM1, GSTM2, GSTM3, GUCA1A, GUCA1B, GUCY1A1, H2AC25, H2BC26, HACD4, HAND1, HAP1, HAPLN1, HCN4, HEPH, HHAT, HHIP, HHIPL1, HMGCS2, HMGN3, HNMT, HOMER2, HOOK1, HPN, HR, HS3ST1, HS3ST4, HSPB6, HSPB7, HSPG2, HTR1B, HTR1E, HTRA3, IAH1, ICA1, ID1, ID4, IGDCC3, IGDCC4, IGF2, IGFBP2, IGFBP3, IGFBP5, IGFBPL1, IKZF2, IL11RA, IL17RD, IL1R1, IL20RA, IL20RB, IL23A, IMMP2L, INPP5D, INPP5F, INTU, IQCK, IRAK2, IRAK4, IRF4, ITGA9, ITGAV, ITGB6, ITM2A, ITM2C, ITPKB, JCAD, JPH2, KANK4, KATNBL1, KCNC3, KCNE5, KCNH7, KCNJ5, KCNK12, KCNK6, KCNMA1, KCNMB4, KCNQ5, KCTD12, KCTD7, KDR, KHDRBS2, KIF13B, KIFAP3, KIT, KLF8, KLHDC1, KLHDC9, KLHL31, KLHL4, KLK6, KLRC4, KLRF2, KRTDAP, KYNU, L1TD1, L3MBTL4, LAMB1, LBH, LCN9, LEMD1, LEPR, LGI1, LINGO1, LMNTD2, LMOD1, LMOD2, LPCAT2, LPCAT4, LPP, LRATD1, LRFN5, LRP2, LRRC32, LRRC37A3, LRRC3B, LRRC4, LRRN1, LRRN2, LRRN3, LRRN4, LRRTM1, LSMEM1, LTC4S, LTF, LUM, LURAP1, LURAP1L, LY6E, LYG1, LYNX1, LYPD5, LYPD6, LYPD6B, MACIR, MAFB, MAGEL2, MAGI2, MALT1, MAN1A1, MANBA, MANSC1, MAP1LC3A, MAPK4, MARK1, MASP2, MATCAP2, MATN2, MBP, MCHR1, MCOLN2, MCOLN3, MDK, MEF2A, MEGF8, MEIS1, MEOX1, MERTK, METTL24, MGST1, MINAR1, MLLT11, MMD, MMP28, MPPE1, MPZL1, MS4A15, MSS51, MT1E, MT1G, MT1H, MTHFR, MTMR7, MTUS2, MUC20, MUCL1, MXRA5, MXRA8, MYL7, MYO15B, MYO5B, MYOCD, MYRF, MZF1, N4BP2L1, NAALAD2, NBEAL2, NDN, NDNF, NDST3, NECTIN3, NEK3, NEO1, NES, NGEF, NID2, NIPAL2, NIPAL3, NIPAL4, NKTR, NLGN4X, NLGN4Y, NME3, NNAT, NOG, NOL4, NOS2, NOXA1, NPC2, NPNT, NPY, NR0B1, NR2C1, NR4A3, NREP, NSG1, NSUN7, NTF4, NTRK2, NUDT12, NXPH2, NYNRIN, OBSCN, OGDHL, OLFML2A, OLFML3, OSBPL5, OSR1, OTOGL, OVOL2, OXGR1, OXTR, P2RY2, P2RY6, PABPC3, PAEP, PAK3, PAK6, PAPPA2, PAQR8, PARP8, PATJ, PBX1, PCDH17, PCDH18, PCDH7, PCDH8, PCDH9, PCDHA4, PCDHAC2, PCDHB15, PCDHB16, PCDHB5, PCDHGA10, PCDHGB6, PCDHGB7, PCMTD1, PCNX4, PCP4, PCP4L1, PCSK5, PDE3A, PDE3B, PDE6B, PDE9A, PDGFB, PDGFRL, PDZRN3, PENK, PGAM2, PGAP3, PGR, PHOSPHO1, PIK3C2G, PIK3IP1, PINLYP, PIP4K2A, PIP4P2, PIWIL4, PJVK, PKD2, PKIA, PLA2G4A, PLA2G4F, PLAAT5, PLAG1, PLCB1, PLCD1, PLCXD3, PLD3, PLD5, PLEKHG4B, PLEKHH1, PLPP1, PLSCR5, PLXDC1, PLXDC2, PLXNB1, PLXNC1, PNMA8A, PNMT, PNRC2, POLI, POMC, PON2, POPDC2, POU2F3, PPIC, PPM1L, PPP1R14A, PPP1R3F, PPP1R9A, PRAG1, PRDM5, PRICKLE2, PRICKLE4, PRKAA2, PRKCE, PROB1, PROCA1, PRR15, PRR5L, PRRG2, PRRG4, PRRT2, PRRT4, PRSS12, PRSS22, PRSS23, PRSS35, PRSS50, PRTG, PRXL2A, PTCHD1, PTGFRN, PTGIS, PTGS2, PTH1R, PTN, PTPRD, PVRIG, PWWP3B, PXYLP1, PYGM, PZP, QPCT, QRICH2, RAB3D, RAB6C, RAMP1, RAP1GAP, RARRES2, RBL2, RBP1, RBP2, RBP4, RBPMS, RCBTB2, RDH10, REC8, RECK, RELN, REN, RESF1, RGL3, RGL4, RIC3, RIMS2, RIT1, RLBP1, RNASET2, RNF170, ROR1, RPS6KA2, RSRP1, RTL5, RUNX1T1, RXYLT1, RYR2, S100A4, S100A7, SACK1F, SAMD4A, SAMD5, SAMTOR, SATB1, SAXO4, SBSN, SBSPON, SC5D, SCG3, SCG5, SCML4, SCNN1A, SCUBE3, SDC2, SECISBP2L, SELENOP, SELENOW, SEMA3A, SEMA5A, SEMA6D, SENP7, SERINC5, SERPINA5, SERPINB11, SERPINB12, SERPING1, SERPINI1, SESN3, SETBP1, SFRP2, SGK2, SH3PXD2A, SH3YL1, SHC2, SHD, SHISA2, SHROOM3, SIGIRR, SIPA1L2, SKIDA1, SLC12A2, SLC15A1, SLC15A2, SLC16A6, SLC16A9, SLC18A3, SLC1A1, SLC22A17, SLC22A23, SLC22A5, SLC24A3, SLC27A3, SLC2A11, SLC2A12, SLC2A13, SLC2A8, SLC35A1, SLC35B3, SLC35F2, SLC37A1, SLC38A1, SLC38A2, SLC44A3, SLC4A4, SLC5A3, SLC7A2, SLC9D1, SLFN13, SLIT2, SLIT3, SLITRK4, SLITRK6, SLN, SMCO3, SMKR1, SMOC2, SMPX, SMTNL2, SMYD1, SNAI2, SNCAIP, SNRPN, SNTB1, SORL1, SOWAHA, SOX11, SOX21, SOX7, SPATA18, SPIN4, SPOCK1, SPON1, SPOPL, SPRY2, SPSB4, SRPX, SRPX2, SSBP2, SSC4D, SST, ST6GALNAC3, ST6GALNAC5, STARD5, STAT6, STK32A, STMN2, STON2, STRA6, STYK1, SULF1, SULF2, SULT1C4, SUSD2, SVIL, SVOPL, SYDE2, SYT10, SYTL1, TAC3, TANC1, TAS2R10, TAS2R5, TBC1D1, TBCK, TBX15, TCF4, TCIM, TCN2, TENM4, TEX2, TFAP2B, TGFB2, TGFBI, THBD, THBS1, THBS3, THNSL2, THRB, THSD7A, TIA1, TIRAP, TK2, TLCD1, TLCD4, TLCD5, TLN2, TLR7, TM7SF2, TMC4, TMC6, TMEM106B, TMEM117, TMEM132E, TMEM144, TMEM150C, TMEM168, TMEM171, TMEM176A, TMEM176B, TMEM178A, TMEM185A, TMEM200C, TMEM266, TMEM35A, TMEM35B, TMEM47, TMEM64, TMEM74B, TMEM88, TMOD2, TMPRSS2, TMTC1, TMTC2, TMX4, TNC, TNFRSF19, TNFSF15, TNFSF8, TNIK, TNK1, TNNT2, TOX3, TP53I11, TP53INP1, TPBG, TPM1, TRAM1L1, TRANK1, TRDN, TREM1, TRIL, TRIM17, TRIM2, TRIM24, TRIM45, TRIM55, TRIQK, TRMT9B, TRO, TRPM4, TSPAN12, TSPAN13, TSPAN15, TSPAN18, TSPAN2, TSPAN6, TSPAN7, TSPOAP1, TTC17, TTC28, TTR, TUB, UBAP1L, UGT3A2, UNC5B, UNC5C, UNC93A, UPK2, USP51, USP9Y, VAMP5, VANGL2, VCAN, VGF, VILL, VIPR1, VMAC, VTCN1, VWA5A, WDFY2, WDR72, WDR86, WDR91, WFDC2, WHRN, WNT4, WNT5A, WNT6, WWC3, XXYLT1, YPEL2, ZBTB7C, ZC2HC1A, ZC3H12C, ZDHHC17, ZFTA, ZG16, ZKSCAN7, ZMYM5, ZNF117, ZNF135, ZNF154, ZNF197, ZNF222, ZNF223, ZNF284, ZNF404, ZNF418, ZNF423, ZNF425, ZNF433, ZNF462, ZNF467, ZNF514, ZNF516, ZNF518B, ZNF519, ZNF521, ZNF582, ZNF608, ZNF626, ZNF641, ZNF682, ZNF711, ZNF737, ZNF780B, ZNF785, ZNF793, ZNF827, ZNF83, ZNF846, ZNF862, ZNF90, ZSCAN30, ZSCAN4
